Paper: PMC6488130
Gene lists read by software from the paper's tables and supplementary files (Rummagene). Names were converted to human gene symbols, whatever the organism studied; row order is not kept.

Column: CAM4-8-1423-s003.xls-sheet1-GeneName; CAM4-8-1423-s003.xls-GO_annotation-HostGene; CAM4-8-1423-s003.xls-Pathway_annotation-HostGene
Caption: of which 21 were up‐regulated and 37 were down‐regulated in the HCC group (Table **S3**)  Click here for additional data file
Genes (51): ARAP2, TRIM37, IRAK3, POLE2, RPS6KA5, MANBA, FBXL13, MED13L, CAPZA1, KRABD5, IPCEF1, SFMBT2, ERBIN, TBC1D14, BRD1, CLNS1A, SNRK, UBE3A, BACH2, RICTOR, RAB18, FGD6, HIF1A, BCL11B, CAPNS1, ATM, BPTF, XPO1, CEP128, MBD2, LYST, SHISAL2A, SAMD3, BBX, FOXO1, TFDP2, CNST, CRPPA, ORC4, DEK, NRIP1, HELZ, SENP6, GON4L, UBE2D2, ATP9B, SLC38A1, SMARCA5, MED12L, LUC7L3, FUT8

Column: CAM4-8-1423-s003.xls-Sheet3-BRD1
Caption: of which 21 were up‐regulated and 37 were down‐regulated in the HCC group (Table **S3**)  Click here for additional data file
Genes (18): LYST, SLC38A1, IRAK3, SFMBT2, ATM, ERBIN, ARAP2, CAPNS1, TBC1D14, BACH2, BPTF, ORC4, HELZ, SENP6, SHISAL2A, NRIP1, SNRK, FOXO1
